Paper: PMC8789585
Source: Rummagene, which extracts columns of genes from supplementary tables. Genes are given as human symbols even where the study used another organism, and not in the table's order.

Column: mmc1.docx-0-Sulfotransferases
Caption: Supplemental Figures S1–S8 and Tables S1, S2
Genes (33): CHST15, NDST4, CHST7, GAL3ST4, CHST14, CHST10, HS3ST1, HS2ST1, HS6ST2, CHST8, NDST3, CHST11, UST, HS6ST1, HS3ST6, CHST5, HS6ST3, GAL3ST1, CHST12, CHST6, CHST2, GAL3ST2, NDST2, NDST1, HS3ST4, CHST9, CHST4, CHST13, CHST1, GAL3ST3, CHST3, HS3ST5, HS3ST2
